Paper: PMC6503873 (part 1 of 3)
Gene lists read by software from the paper's tables and supplementary files (Rummagene). Names were converted to human gene symbols, whatever the organism studied; row order is not kept.

Column: aging-11-101904-s002.xlsx-BL_Y_vs_BL_O-All_differentially_expressed_genes
Caption: baseline to post-exercise, and for the overlap between contraction types can be found in **Table S1**
Genes (889): OAS2 EGLN1 NOSTRIN DDX5 ALDH6A1 COPS5 C12orf75 DMPK RNASE1 GPRASP1 AKT3 DHCR24 ZFYVE16 SASH1 TIMM8A SIM1 APLN ZNF655 SIKE1 CLEC14A CSGALNACT1 PRPF38B MAP2K1 SLC44A2 MAOA WARS1 PFKFB4 COL27A1 PARP10 FZR1 ITIH5 PRCP FAM50B ARHGAP27 SMPDL3A PPP1R16B TACC1 LEPROTL1 PCM1 ADA ZNF254 KAZALD1 ATP5ME COX7A1 HIF3A SLC46A3 PHLDB2 GOLGA8O CA3 PLS3 FASN PPARD RET CFAP61 ARHGAP29 GPAM HTT TEK COX7B INSYN1 ADGRL4 CDKN1A RPL31 CHRNG GIMAP8 MSTN ERG RAB23 PKD1L1 DOK5 ETNK1 TUBE1 CRIM1 ATP5MK LDB2 TCF4 PLA2G4F FHOD3 PRKD2 CIAO2A IFI6 AUTS2 GIMAP6 BCKDHA TSPAN15 SCN7A KCTD6 NEDD9 YES1 THSD4 RIC3 DLL4 DMRT2 FAM131B ALS2CL PET100 CYB5R3 ATP1B2 MYL6B ZNF106 OST4 ADGRF5 RBFOX1 PKNOX2 COL4A4 ANO1 CEP162 CCNH HSPBAP1 CCDC50 KLHL5 SLIRP STUM COX17 NEURL1B PLOD2 KDM2A NINJ2 IRAK3 ALDH1A2 PODXL CPVL TAMALIN GTF2IRD1 GJA1 MAGED2 STAT3 ITPRID2 IRS2 ZNF43 HECW2 PLEKHA4 RPL37 PLXNA1 DAAM2 HDGFL2 CARHSP1 PRKAA1 ZNF385B ATP2C1 STX3 PRR16 WSB1 RHOBTB2 FXR2 TOMM5 RPL23 ZKSCAN8 MLF1 C2CD5 PC TPRKB ALDH4A1 STK11 NIPAL2 DCUN1D4 ADCY4 MYOM2 LARGE1 DOCK9 EGFL7 SMAD3 NNMT ZNF302 ACE PRX PCDH1 SH3YL1 TMEM87B MMRN2 RPS7 CLCN5 CD300LG RAPGEF1 TSPAN8 SLFN11 CSPG4 PREX2 SEPSECS YTHDC2 APLNR EIF2AK2 CCDC85A F8 SPTLC1 EBF3 TRIB2 CCDC18 CDH5 DYNC1H1 EPAS1 CHAD STARD13 MYSM1 MOSPD2 STOM TBC1D24 EFEMP1 FGL2 RPS3A IFT172 GIMAP4 BORCS7 ATP1B4 MED13L RPS21 PXDN SLC18B1 TRNP1 PLPPR2 ARAP3 MYCT1 CACNG6 PLD2 NUP54 IGF2R SEMA6A TUG1 CDKN2AIP TRUB1 MRPS14 ZDHHC17 P2RY8 CEACAM19 HELZ2 RPL39 CLN6 ZNF493 SLC5A6 GPRIN3 PLXNB2 MAP3K7CL HNRNPU CRKL GRK5 COL4A3 ITPK1 DTX3 CCNT2 CTF1 MTX3 PNISR IFI27 PLCD3 CCNL1 CUL7 ASPNAT C1orf216 ADCK1 MYO1B PPP1R15A EPHB1 HSPE1 MSANTD2 SREK1 STXBP6 NCAM1 ALDH2 NELFB AHI1 PRUNE2 UNC13C DCPS PTK2B SH2D3C LIMCH1 LAMA4 MME CLK1 EML4 KIAA0930 ARHGAP32 CDKN2B CIROZ WSCD1 TARBP1 JKAMP NOTCH4 MRTFB RIPOR3 CA4 HMGCR C1orf122 RBM42 SCML1 RSRP1 SOX9 CD46 UGGT2 NUCLEOLIN MCCC1 KCNC4 ZSCAN26 HTRA3 NFKB2 PZP CALM2 RTL6 TIPE1 CREBZF ZNF780A GLG1 OXCT1 TMOD3 CACNA1S AQP1 NFASC BCL6B RPS18 ZNF304 LTBP3 CIRSR SKAP2 ZNF320 ZNF853 ETS1 GNAI1 HSPB6 ZNF440 PHACTR2 FZD6 VGLL2 IST1 ID1 ARMC5 AASS SFXN5 TMEM123 PRKX ORC2 SHANK3 TSC22D1 RASSF3 NFAT5 ZBTB42 TLE1 TMEM273 WNT9A HMCN1 NXN DDX3Y NPLOC4 FAM91A1 ZMYM1 GPCPD1 CAMSAP1 ELK3 STXBP5 RPL9 PARD3 FLT4 ITSN1 UBQLN4 GIMAP1 DMTF1 EDNRA FREM2 TICAM1 S1PR1 STRIP2 EXTL1 NPHP1 TMEM126A ABLIM3 USP40 CHERP TLN2 PARM1 SLC25A36 JPH1 PADI2 TMEM168 ARHGEF25 SRGAP3 TBC1D10B ARL15 PBXIP1 TOMM7 MFAP3 TENT2 ZNF449 JPT1 C1orf54 ABCF1 ZC3H3 RAPGEF5 KHDRBS3 PLD1 EDEM3 HTATSF1 HSPA2 TIPARP SLMAP WDR11 POLG FAM229B NPIPB5 ZNF605 CYRIB NAA16 PGF COL5A3 SRSF5 PDE8A RNH1 BICD1 FANCE MRAS ELL RPS17 ZNF415 KLF15 SEMA3G FBXO31 TSPAN14 HABP4 ENPP4 ARHGEF4 SMARCA4 MYO6 NUDT4 CASQ2 DOCK6 NRN1 NID2 CAVIN2 BHLHE40 ACSS1 PBX1 PLIN3 GTF3C1 PIK3C2A RERE GRINA ANKS1A KCNMB4 LOXL4 C1orf52 FXYD6 OGT MTURN ERBB2 FLI1 SPATA13 IGFBP5 SLC38A1 ADSS2 SOD3 PLEKHG3 FZD4 DDB1 ABCA3 DLC1 DDX60L SEMA6C PDP1 BTG1 PPWD1 MAP1A CSAD SENP7 PTAR1 CARD10 PRKCH MAT2A SAMD1 PKD1 HSPB1 CCM2L NFATC1 SLC1A4 ZYX DDR1 CEBPA RPL23A ITGA6 ID3 SSH2 MRPS25 CCDC3 JAM2 NACC1 NDUFA6 KCNJ12 CALCRL AARS1 RPS23 LNX1 RPL26 PELP1 SMAD9 MYH8 CCDC82 FOXO3 HYCC1 MFSD8 COX7C ANKRD50 NUP98 PFKFB1 GIMAP7 TRIM28 SNRPA1 ABHD13 STARD9 PPIC DIPK2B AMT PPP1R3F NSMCE4A IFI44L SMOC1 LRCH1 R3HDM1 PTBP3 RNF115 PLIN1 VPS37B C1orf115 TMEM63A AHCYL1 ZNF154 ZNF423 UBAP2 TMEM8B RAB8B ARHGAP31 NRIP2 TMEM178B NEO1 TRO SEMA4C MYO10 NUDT8 SHROOM4 PKP2 CELSR2 RNF139 PEX6 HCN1 LHFPL6 HACD3 TUBD1 ZBTB34 PLAGL1 CUX1 GUCY1B1 PWWP3B GNAS MYL1 TMEM260 ITPKB ESS2 ATP5MJ AK2 CAV1 RAB15 PHF20 EPB41L2 KAT7 ANKRD2 ARID5A DENND3 TNFSF10 TRAP1 GJC1 TMEM41B JCAD SEC61G UBE4B GUCY1A1 TMEM126B TCF15 MECOM PARP15 ZNF181 COL15A1 LBR DENND2A TBC1D9 RPL34 USP6 C14orf180 SRPK3 TIMM9 STON1 MMADHC MRPS6 FLT1 LATS2 RBMS2 TSPAN13 NUDT19 NSA2 LMCD1 BTNL9 CASP10 LSS HOXC8 TCIM FOXJ2 ZNF160 KLF5 ZNF32 VCPKMT AFDN ZNF480 TSPAN7 RIN1 SCX GOLGA6L9 TRPT1 RBM33 RANBP6 LRP1B EIF4G3 RASA2 LUC7L3 G2E3 JPH2 POT1 CAMK2N1 C1QTNF9 MTLN MTRF1 SPSB1 CD93 ITM2A RPS25 POU2F1 CDK6 GATAD1 MAST3 GDNF XAF1 CTNNBIP1 RNFT1 APCDD1 GPIHBP1 SLC36A2 FOXRED2 GIPC1 NDUFB1 NAB1 DNAJB6 VARS1 KIF26A PCIF1 TFAM ATP2B4 HLA-DPA1 LRFN4 RPLP2 TIA1 GUCY1A2 BRD3 SLC39A10 FMO2 HIVEP2 MAGED1 AIF1L POLR2I AGAP2 EPHB4 GNG11 RAB10 SLC2A4RG AVPR1A TRMT10C ZNF587 ESAM MYBBP1A PVR SIRAL2 F11R FABP4 REEP2 AMOTL1 ITGA1 AXIN2 TPPP3 CAV2 BGN FAM171A1 INMT CLMN UTY CCDC66 CCNB1IP1 ADAMTSL4 APOL3 CACNB1 EMCN COL4A1 SPATA24 EPB41L3 RPS15A NOP9 EFNB2 BOLA3 CNOT6L NES PAN3 NLRP1 MAFA RNF19B SCAP PTPN21 RPS13 AVIL LRCH4 LIG1 OSBPL3 NKTR CLDN5 RGS9BP GSAP KDM1B TMEM88 MYLK4 FEZ2 ORMDL1 PEAR1 NFIC TSPAN18 HLA-E RIC1 PIK3R2 PCDH12 LPAR6 FOXO3B ABLIM2 THBS4 TRIM52 PTPN23 MFSD6 GEN1 LGALS3 EFNA1 TJP1 DDX17 EPB41L4A OAS3 PVRIG PLEKHF1 CISH GATA2 PACS1 MX1 DACH1 BLTP3A ATP11A ASB12 LRIG2 CD109 ROCK2 CTSB THOC1 CCDC14 MYOZ2 SOX17 NR2C1 RGS5 RADX UQCRB DPP3 ST3GAL2 CTSF NDUFB3 SHE NMRK2 PECAM1 SND1 LONRF2 NDNF TM4SF1 TMEM254 TANC1 RPS29 COLEC12 ZNF780B C10orf71 OBSL1 ASAP1 IER2 MAP4 HSPA1A PTPRB COX6C MGAT3 GBP4 BOLA2B TIE1 ZNF528 PDGFB HLA-DRB5 SPTLC2 A2M KLF8 BST2 CDH23 RNPC3 ICMT KLF13 TENM3 KGD4 PGPEP1 SRSF11 UQCRQ ACTC1 FABP5 CYYR1 PLXNA3 RAB11FIP3 ARL6IP1 KLHL40 COX5B SLC6A1 GABBR1 TPO PCGF3 RNF214 MED23 CAPN1 VEGFA TTC14 CHRND RHOJ KLC2 STRADB MCTS1 HSPA1B ZBTB33 NDRG4 CPD GRPEL2 PRG4 LDB3 FNBP4 PDE7B ZNF441 PLK2 ARHGEF15 APOLD1 MEF2C RASA3 USP5 STAG3 CRTAP STAMBP SRSF7 PRPH2 P2RX5 FRMD3 DOP1B LRRC8C HSPA12B KCNQ5 DNAJB14 ZCCHC4 UBE4A KANK3 COXFA4 MYOM1 ABCC5 PFKFB2 ARGLU1 ARHGAP10 MCF2L USHBP1 NFKBIZ MYO19 COMMD6 IDO1 MVB12B SYNPO2 SPARCL1 RASGRF2 PTGDS CHAF1B USP11 DECR2 SOX7 AGAP6 NRP1 MTERF2 ZNF273 DERL1 ATP5F1E

Column: aging-11-101904-s002.xlsx-BL_Y_vs_BL_O-Up-regulated_genes
Caption: baseline to post-exercise, and for the overlap between contraction types can be found in **Table S1**
Genes (318): MEF2C PCIF1 ELL LRP1B PFKFB4 PPP1R15A RAPGEF1 BLTP3A ADAMTSL4 PLXNA1 CHERP CHRNG BICD1 CRIM1 SLC2A4RG LSS C10orf71 FOXO3B CEBPA LARGE1 FOXRED2 UNC13C SPSB1 IRS2 IGF2R STXBP5 PLIN1 KLHL40 JPT1 BGN MVB12B OXCT1 CDKN2B TMEM8B INSYN1 FREM2 PTPN21 CSPG4 KLF5 LRFN4 LRCH4 TSPAN7 ATP11A AARS1 MAFA CUX1 PRUNE2 NUDT19 PLPPR2 LONRF2 CHAD GNAS TBC1D24 GPAM PLEKHA4 THSD4 ABCA3 RGS9BP HCN1 HSPA2 PCM1 HTT AUTS2 FXR2 MAST3 ZC3H3 DERL1 JPH2 HSPA1A CASQ2 ANKRD2 ALDH6A1 PEX6 ST3GAL2 MAP4 ITSN1 EGLN1 CYRIB RTL6 EIF4G3 USP11 MAP2K1 HDGFL2 ALDH2 ZNF385B RADX CACNA1S C14orf180 KIAA0930 SKAP2 CTSB SAMD1 NOP9 ACSS1 RNF19B NUDT4 CAPN1 AMOTL1 LIG1 DDB1 R3HDM1 PIK3R2 PARP10 EPHB1 ZNF423 EFEMP1 PBX1 RBFOX1 LIMCH1 ZNF106 SMAD3 CISH PBXIP1 ZYX PADI2 KHDRBS3 CAMSAP1 ABCF1 SIM1 NELFB DDR1 NINJ2 PARM1 APLN HSPA1B JPH1 HSPB6 SRGAP3 TSC22D1 SMARCA4 ATP1B4 PPARD NFATC1 TBC1D10B GTF2IRD1 EPB41L3 MAP1A KLC2 FAM50B DNAJB6 PLCD3 PC CACNB1 SCAP TRAP1 NUP98 CCDC3 UBQLN4 ESS2 POLG PRG4 RNF214 SLMAP CTSF TICAM1 GLG1 ARHGAP10 MYOM2 ACTC1 GTF3C1 ALDH4A1 RNF115 SCX CACNG6 RBM42 HIVEP2 ARMC5 CYB5R3 PFKFB2 PLXNA3 MAGED1 DECR2 PARD3 MRPS6 PRPH2 SND1 ITPK1 PLXNB2 VARS1 NFKB2 GIPC1 SEMA6C ROCK2 TPPP3 ZBTB42 CTF1 WNT9A HTATSF1 HSPB1 USP5 DOP1B PTPN23 OBSL1 MAP3K7CL BHLHE40 KDM1B NXN ZNF853 FBXO31 KAT7 MCCC1 KLF15 CELSR2 CLN6 PACS1 P2RX5 STRIP2 FZR1 LATS2 FOXO3 NFIC KCNQ5 MAGED2 PWWP3B MYOZ2 ERBB2 HOXC8 SMAD9 PLA2G4F CA3 MTURN DMPK NACC1 CFAP61 IGFBP5 PGPEP1 SMOC1 CRKL ARHGEF4 PPP1R3F C1orf216 STK11 SLC44A2 RAB10 BCKDHA PHF20 MYBBP1A SRPK3 CDKN1A VGLL2 RIN1 DPP3 WSCD1 DHCR24 GDNF FHOD3 NNMT EXTL1 PLEKHF1 SSH2 AXIN2 MED13L CHRND CHAF1B CUL7 LMCD1 FEZ2 SOD3 FOXJ2 KDM2A HABP4 SOX9 GRINA NCAM1 NPLOC4 DYNC1H1 THBS4 TMEM178B NEO1 ICMT RASA3 MYOM1 LTBP3 MYL6B RERE RHOBTB2 PELP1 CIROZ LDB3 SYNPO2 RAB15 SLC1A4 FASN ARID5A KCNC4 TLN2 ABLIM2 DOK5 TLE1 C12orf75 NES PRR16 CRTAP LOXL4 DCPS NMRK2 TRIM28 ASPNAT RAB23 PKP2 KLF13 UBE4B UBAP2 TENM3 PKD1 PRX MYH8 MRAS BRD3 PTK2B PKNOX2 RNH1 RAB11FIP3 FANCE STAT3 NUCLEOLIN PLIN3 KCNJ12

Column: aging-11-101904-s002.xlsx-BL_Y_vs_BL_O-Down-regulated_genes
Caption: baseline to post-exercise, and for the overlap between contraction types can be found in **Table S1**
Genes (571): RPL9 NUDT8 TMEM126B LAMA4 PLAGL1 YTHDC2 SHROOM4 PXDN TJP1 TRMT10C ARHGAP27 FXYD6 NFASC ZNF320 S1PR1 MCF2L CDKN2AIP ZCCHC4 ARAP3 COX7C RAPGEF5 TM4SF1 XAF1 SCML1 ZNF43 ZNF273 PVR PLEKHG3 EPB41L4A CTNNBIP1 SHE SLC18B1 DDX3Y PCGF3 ARHGEF15 TUBD1 NID2 BORCS7 TMEM273 GRPEL2 RNFT1 RASA2 HIF3A MYL1 MAT2A TSPAN8 PLK2 HNRNPU UGGT2 FNBP4 KANK3 TIPARP HECW2 SREK1 ZNF154 ZFYVE16 COL4A1 RPL34 SOX17 MFAP3 HLA-DRB5 MYCT1 DLL4 TUG1 TCF15 HSPBAP1 AHCYL1 AMT CEACAM19 PPWD1 PTPRB CASP10 INMT LPAR6 MSTN CSGALNACT1 ALDH1A2 MX1 EDNRA BCL6B GJA1 MYO6 ZNF449 ITGA6 SRSF11 FZD4 ABCC5 PCDH1 SLIRP FZD6 ERG TSPAN13 HMGCR STUM NR2C1 LRRC8C MRPS14 SIKE1 RBM33 TRNP1 STXBP6 PLD2 ADCK1 GPCPD1 DAAM2 LDB2 ITPRID2 NDUFB1 MTRF1 ARHGEF25 POLR2I CCNT2 GIMAP8 TOMM7 RNF139 A2M FABP5 ESAM PEAR1 C1orf54 ARL15 ADCY4 PLOD2 PPP1R16B SCN7A STAMBP CD46 EDEM3 C1orf52 SLC38A1 DMTF1 COL27A1 COXFA4 CDH5 DENND3 SEPSECS IST1 PDE8A SOX7 HLA-DPA1 FGL2 ZNF655 RSRP1 PTAR1 MED23 MOSPD2 HMCN1 SENP7 ATP5F1E CD109 NUP54 TMEM260 EBF3 DCUN1D4 ATP5MJ DACH1 HELZ2 PRKD2 LHFPL6 FLI1 POU2F1 NAB1 TAMALIN ITM2A NRP1 CLCN5 KGD4 RPS25 NRIP2 ELK3 MCTS1 IFI6 TRO NDNF ITGA1 AVPR1A UQCRB EML4 CCDC85A ETS1 APOL3 ZNF32 RET ZNF181 TMEM63A GPRIN3 ABHD13 BOLA3 TMEM126A TOMM5 SH2D3C CNOT6L AK2 CCDC14 STX3 CD300LG ZSCAN26 PODXL RPS15A RPS18 AKT3 VCPKMT ATP1B2 ZNF304 ZNF480 CCM2L RHOJ NOTCH4 BST2 UQCRQ TMEM168 ANKS1A STARD9 FABP4 HSPE1 PNISR SFXN5 MMADHC GATA2 PFKFB1 PZP CCDC66 TMOD3 ITPKB DOCK6 ARGLU1 ENPP4 DNAJB14 RPS17 IFI44L PLS3 PVRIG WSB1 USP40 SRSF7 FLT4 VEGFA NIPAL2 EMCN TENT2 DDX5 CAV1 COL5A3 SEC61G OSBPL3 GIMAP7 COMMD6 FRMD3 RIC1 MMRN2 CCDC82 CCDC50 IDO1 NAA16 PRKAA1 TSPAN15 ZDHHC17 MRPS25 HSPA12B PDP1 RPL26 THOC1 GNG11 CSAD STRADB EPHB4 OAS3 RPL23A SLC46A3 CAV2 TTC14 USP6 AHI1 SLC6A1 JAM2 EGFL7 ZNF605 TACC1 PHACTR2 SLFN11 RPLP2 GOLGA6L9 ZMYM1 SPATA24 NKTR HYCC1 NFKBIZ DDX60L NEURL1B STAG3 RPL23 RBMS2 GPRASP1 C1orf115 MLF1 CARHSP1 PDE7B C1QTNF9 NDUFB3 KAZALD1 DLC1 SPTLC1 AVIL PHLDB2 ASB12 OGT GOLGA8O PKD1L1 G2E3 FMO2 MYO19 RPL31 AGAP6 CLK1 TCIM ARHGAP29 SHANK3 IER2 CALM2 UBE4A KCNMB4 CREBZF PDGFB CALCRL MTX3 GRK5 MGAT3 CCDC18 SLC25A36 PCDH12 WARS1 TRIB2 RPS7 TIMM9 APOLD1 MSANTD2 WDR11 ATP2B4 TRUB1 GATAD1 OST4 MYO10 SEMA3G C1orf122 SMPDL3A AFDN CAMK2N1 STON1 NPHP1 NLRP1 SIRAL2 COPS5 RNPC3 PRCP USHBP1 ZNF302 SEMA4C TIPE1 GIMAP1 EPB41L2 GIMAP4 BTG1 ZNF587 P2RY8 JCAD KCTD6 PREX2 ADGRL4 RPS21 ZBTB34 FAM229B ANKRD50 RAB8B SLC39A10 UTY COX7B TMEM41B HLA-E ORC2 FAM171A1 GUCY1A1 EFNA1 TFAM TMEM254 AQP1 TUBE1 STOM PET100 CIRSR ZNF415 GJC1 AGAP2 ADSS2 MFSD8 DDX17 TIA1 CD93 COL4A3 LGALS3 SPARCL1 PTBP3 RASGRF2 MYSM1 ZNF440 FAM91A1 ORMDL1 KIF26A TPO MAOA LEPROTL1 MYLK4 ARHGAP31 SPATA13 TRIM52 ID3 TMEM87B CAVIN2 EIF2AK2 TBC1D9 NFAT5 IFI27 ZKSCAN8 DIPK2B NSA2 HACD3 ARL6IP1 CCNH F8 LBR CLMN RPS23 COX6C CLDN5 ASAP1 COL4A4 TMEM88 PRKCH MECOM PIK3C2A ITIH5 ANO1 ARHGAP32 RNASE1 TCF4 FLT1 JKAMP PARP15 MTLN TEK COX17 COX5B CEP162 MYO1B DENND2A APLNR ZNF441 HTRA3 RPS3A CARD10 TSPAN18 FAM131B AIF1L IRAK3 CYYR1 TMEM123 MME NEDD9 SH3YL1 NPIPB5 RASSF3 CIAO2A ABLIM3 NOSTRIN NSMCE4A KLHL5 SPTLC2 TPRKB DMRT2 BTNL9 MTERF2 DOCK9 COLEC12 ETNK1 ID1 EFNB2 COL15A1 C2CD5 TRPT1 GPIHBP1 ADGRF5 CDK6 RANBP6 CLEC14A CA4 ADA AASS ZNF160 TIE1 SLC5A6 ALS2CL REEP2 SASH1 CPD BOLA2B IFT172 ZBTB33 STARD13 ZNF493 F11R YES1 ATP5ME MFSD6 VPS37B GUCY1A2 GNAI1 PRKX SEMA6A COX7A1 RPS13 ZNF528 RPL39 NDUFA6 ZNF780B ZNF254 NRN1 GIMAP6 TSPAN14 TIMM8A MRTFB RIPOR3 RIC3 PECAM1 GABBR1 SRSF5 PGF ATP5MK CPVL POT1 SLC36A2 PTGDS TNFSF10 GSAP LRCH1 NDRG4 LUC7L3 RPS29 GUCY1B1 GEN1 TARBP1 ACE LNX1 CCNL1 PRPF38B ATP2C1 PPIC RPL37 RGS5 PLD1 ZNF780A EPAS1 CDH23 PAN3 KLF8 GBP4 LRIG2 DTX3 OAS2 SNRPA1 APCDD1 TANC1 CCNB1IP1

Column: aging-11-101904-s002.xlsx-BL_Y_vs_CON_Y-All_differentially_expressed_genes
Caption: baseline to post-exercise, and for the overlap between contraction types can be found in **Table S1**
Genes (278): P2RY1 TNFRSF1B PIM1 CSPG4 BMPR1A ELN NPHP1 CYLD ANGPT1 TRIB1 MYC SCN3B ANKRD37 PRODH KY RASSF5 TP63 NDRG3 FAM131B USP54 THOC6 DUSP16 NEXN ESRRG SLC15A4 ZMIZ1 ANKRD1 MID1IP1 RNF146 PANX1 PPFIA4 NUDT4 DYNLT3 EEIG1 CPEB4 CD68 HBEGF CXXC5 CDCA7L ACSL3 CDKN1A MCF2L2 TMCC2 SMG1 VGLL2 SDC4 RALGAPA1 BMAL1 TESK2 HSPA1B IL1R1 KBTBD2 SLC22A5 HLF RASSF8 CNKSR2 SLC7A1 RCAN1 MSTN FAM78A SOCS6 PER3 SIK2 DIAPH1 SGK1 ARHGAP17 BACH1 RBM20 PPP2CA HSPA1A SLC38A1 CIART CDC37L1 PPTC7 DBP FOS TMEM43 PPP1R27 PKIG GDNF GLRB DUSP8 ENAH VSIG10 SNN SH3BP5 TGFB2 TENT5C TRIM38 ETS2 RUBCN ANKRD2 KBTBD8 MAP3K14 UBALD2 OTUD1 SLC3A2 PER1 TNFRSF12A SKIL FAM110B PITX3 STRIP2 KCNC4 ENDOD1 CES3 MAFK FNIP1 CA14 DNAJA1 FMNL2 SLC12A2 AMPD3 MYLIP WIPF3 MAST4 ARMCX1 EGR1 RND3 NT5DC3 SRPK2 RETREG1 PPP2R1B DOK7 SGPL1 SH2B3 DDIT4 DGKD IL6R MYOG PCNT IFRD1 LBX1 VEGFA AKR1C1 TEF KCNQ4 KBTBD13 RICTOR UBE2QL1 KLHL29 PDP1 OSBPL8 MAFF RRAS2 CRY1 KLF5 MIA2 PNPLA8 KPNA1 NUDT4B CHST3 PPARGC1A NEDD4 IL12RB2 SEC14L5 LRRC8B TNFAIP3 SPTSSA GAB1 SEC61A1 NR3C2 ERRFI1 KLHL34 SMURF1 GPSM2 ABHD2 GADD45A PLEKHA1 CLIP1 UBA2 ARVCF XIRP2 SYNE1 PDE4D SRSF10 SIK1 SYNJ2 ABRA ATP1B3 P4HA1 ASB5 PVR NFKB2 CPEB3 FNIP2 TMEM140 RNF34 SORT1 NR4A3 KLHL40 RGMB CHST15 ATP2B1 DNAJB4 ASB14 RAB15 ERO1A NFKBIA DUSP7 TBL1X ACVR2B RHOBTB1 COA7 GSDME AMD1 SGMS2 MPP7 HSPB8 DLG5 LIMS1 XIRP1 DEPP1 HHATL USP28 RBM12 PDK4 DUSP4 HSPB1 PMP22 ARID5A RRP12 WNT9A MACO1 FNDC3B TMEM38B SOCS7 PDZRN3 CCN1 OSBPL9 ZNF774 LGALSL LIMS3 BOK ALPK3 GADD45G MARS2 ANGPTL2 IDI1 CEP170B PRKAG2 SERTAD3 SLMAP SDCBP AQP4 TOB2 SMC5 PLPP1 GABARAPL1 C14orf132 AUTS2 LONRF3 METTL1 RASL12 PEG10 ZC3H12A CLCN5 C2orf69 CDC42EP3 NFIL3 HOXA11 LMCD1 PLCL2 ATF3 ARHGEF37 EIF2AK3 EIF4E ITGB6 ZNF385B NR1D2 RHBDF1 NNMT MOB3B AEN RNF115 ACTC1 CRIM1 LOC102724428

Column: aging-11-101904-s002.xlsx-BL_Y_vs_CON_Y-Up-regulated_genes
Caption: baseline to post-exercise, and for the overlap between contraction types can be found in **Table S1**
Genes (217): RNF146 SDCBP RRP12 COA7 PPP2R1B TBL1X VGLL2 NUDT4B PLEKHA1 DGKD BACH1 NNMT DUSP4 DIAPH1 DUSP8 OSBPL9 EIF4E RUBCN NUDT4 CRIM1 IL12RB2 KLHL34 ERRFI1 UBE2QL1 RALGAPA1 TGFB2 DYNLT3 C14orf132 SRPK2 P4HA1 RNF34 ERO1A FMNL2 PCNT SLMAP TMEM38B XIRP1 MAST4 CNKSR2 ARMCX1 LOC102724428 CYLD SH2B3 CLIP1 PIM1 DOK7 TNFRSF1B CEP170B RASSF5 SRSF10 PMP22 USP54 RETREG1 BOK SYNE1 HSPA1B RAB15 SYNJ2 ATP2B1 CCN1 THOC6 VEGFA ZNF774 FNIP2 PVR MCF2L2 BMPR1A HHATL CSPG4 IFRD1 RBM12 DUSP16 SIK1 IL6R HBEGF MYOG AMD1 NR4A3 TMEM43 SNN CRY1 LIMS3 DLG5 SMURF1 FOS CES3 AUTS2 RRAS2 STRIP2 RICTOR ZNF385B CD68 METTL1 GPSM2 ARHGAP17 AKR1C1 ANKRD37 PKIG ATP1B3 EIF2AK3 ESRRG SLC22A5 NEDD4 CDC42EP3 PLPP1 ENAH NT5DC3 HSPB1 DNAJA1 NEXN PEG10 LIMS1 ARVCF FNIP1 C2orf69 TP63 ABRA TMEM140 SLC7A1 XIRP2 SEC61A1 SDC4 SMC5 KCNC4 RNF115 SGK1 PANX1 GADD45A ZMIZ1 RCAN1 IL1R1 GDNF SLC15A4 HSPA1A SOCS7 SMG1 ARID5A PRKAG2 PPFIA4 SLC3A2 ACTC1 DEPP1 MAFK ACSL3 FAM110B TRIM38 MARS2 RASSF8 LRRC8B SORT1 OSBPL8 PRODH AEN NFIL3 CDKN1A OTUD1 LMCD1 RND3 MYC CDC37L1 ATF3 DNAJB4 BMAL1 USP28 KLF5 SLC38A1 WIPF3 PPP2CA CHST15 HSPB8 ANGPTL2 SPTSSA KCNQ4 ALPK3 RHBDF1 PNPLA8 WNT9A AMPD3 LONRF3 RBM20 CHST3 CPEB4 KLHL29 GABARAPL1 TNFAIP3 KBTBD8 EGR1 TNFRSF12A CLCN5 PDK4 PPARGC1A ETS2 SIK2 SH3BP5 PPTC7 SOCS6 FNDC3B ASB5 ELN KPNA1 ANKRD2 MAP3K14 SCN3B KLHL40 PPP1R27 IDI1 EEIG1 ABHD2 ANKRD1 UBA2 MAFF ZC3H12A GSDME PDE4D SGMS2 NFKB2 ENDOD1

Column: aging-11-101904-s002.xlsx-BL_Y_vs_CON_Y-Down-regulated_genes
Caption: baseline to post-exercise, and for the overlap between contraction types can be found in **Table S1**
Genes (61): ARHGEF37 MPP7 MACO1 KBTBD13 DDIT4 DBP SGPL1 TEF AQP4 FAM78A CA14 GADD45G CPEB3 NR3C2 TMCC2 TESK2 VSIG10 TOB2 MIA2 KBTBD2 FAM131B NPHP1 PER1 MYLIP LGALSL NDRG3 TENT5C GLRB PLCL2 P2RY1 CDCA7L ASB14 RHOBTB1 CIART HLF NFKBIA RASL12 MID1IP1 SLC12A2 PITX3 PDZRN3 PER3 ANGPT1 ACVR2B SEC14L5 DUSP7 LBX1 UBALD2 GAB1 CXXC5 PDP1 HOXA11 ITGB6 SERTAD3 SKIL NR1D2 MOB3B KY RGMB TRIB1 MSTN

Column: aging-11-101904-s002.xlsx-BL_Y_vs_ECC_Y-All_differentially_expressed_genes
Caption: baseline to post-exercise, and for the overlap between contraction types can be found in **Table S1**
Genes (763): RAPGEF2 RRAD GADD45B IPMK OTUD1 UBC LMOD2 WDR3 PTPN1 NAA15 CSPG4 BACH1 FBXO34 CHST1 LRRC59 CXXC5 EGR1 SRSF3 SLC1A3 MIA2 WNT9A CTSB ARRDC4 ZMYND8 IDH1 SRPK2 MYC FLNC ADAM17 ART1 KPNA2 DUSP16 EXD2 WBP1L SPTSSA PLAU SIN3A HNRNPAB ARVCF SEMA3C CDC37L1 RCOR3 TXNIP CIART IKZF2 CHRND CD68 COA7 IRS2 PCNT YWHAQ GSDME SLC12A2 SIK1 DORIP1 TUBB6 LAMC1 RMI1 FAM131B TRIM63 TRIM65 CALU HNRNPU ZBED5 PIM1 FOS ZNF507 RHOBTB1 TMEM187 TSHZ1 NIBAN1 UTP14C FAM13B RIMKLB MCF2L2 ATOSB MAPRE1 PLEKHM1 SDC4 MAP1A UNKL CSGALNACT2 RBL1 CDK4 ACTC1 JUNB NR4A3 NUDT12 BARD1 ZNF618 CDKN1B CDKN1C ETF1 PLEKHF1 TSPAN5 FAM13C PPM1D TEP1 SLMAP DHX33 SLC7A1 CD276 ASB5 EGLN3 BCL9 BOK RNF34 SIK3 PLPP1 RGMB BAG3 ZXDA CRYAB SLC20A1 HSPB8 ORAI2 BLOC1S6 DNAJB5 VEGFA ARHGAP17 IGFN1 PLEKHM3 URB1 METTL1 PRR12 SORT1 OSBPL9 RGPD2 TXNDC11 HSP90AA1 TUBA1C SH3GL1 PRKAG2 MAP2K3 SERPINH1 KIAA0513 TMEM233 ARID5A ABCE1 SRSF10 ANKRD2 POLR1C MAT2A RASSF8 TRIM54 DNMBP PTER IRF2 ATF3 ERRFI1 DUSP7 BMPR1A KDM4A METRNL PPP2CB CRIM1 AMPD3 RGPD8 NR1D2 ZMYM3 ANGPTL2 FAM131A ARID5B SSH1 DYNLT3 ABHD2 USP28 WDR1 ZFHX4 ERO1A HSPH1 MYOG SFMBT1 RALGAPA1 NANP ZNF594 ZDBF2 CNOT12 AUTS2 HOMER1 WDR43 FABP3 SLC38A1 MOB3B CDCA7L PCF11 SLC25A5 EIF5 MTMR4 SMAD3 AEN ATP11B CECR2 SRSF8 TMEM131 PRNP CDC42EP3 CTNNAL1 MIEF2 KLHL40 SMO TNRC6C SLC15A4 CX3CR1 ZC3H6 TCF15 MDN1 COQ10B BMP2K RBM12 NFIL3 RECQL5 LPGAT1 PPP2CA BACH2 SRXN1 LRRK2 TIMP1 REEP2 PKNOX1 FBXW7 CYSTM1 DNAJB1 SYNJ2 ABHD16A S100A6 RASGEF1B RGPD5 TSC22D2 GPRC5C OSGEP MID1IP1 TULP4 SOS1 HSPA1A EIF4E DBP GOLPH3L FGFR1 TXNDC16 UTP15 APPL2 VLDLR SIRT1 PLA2G15 NOP2 EEIG1 LIMS1 SPAG9 LZTS1 MACROH2A2 ZNF462 EAF1 RGPD3 TNRC6B UBQLN1 GAREM1 PSMD12 ENO1 RNF149 MAP2K1 RYBP DCP1B PANX1 CHD2 CHST3 KLF2 PRKG1 SLC46A3 THBD APLN APOLD1 HSPA1B SRPRB ZBTB43 KLHL29 PITX3 CIROZ STRIP2 GATAD2A DNAJA4 FAM110B USP54 SMG1 SOX9 MIDN HBEGF ATP1A1 SAMD4A CCN1 AGO2 CBLB IL17D PYCR1 CTDSP2 MAPK6 TGFB2 RAPH1 FAXDC2 CLDN12 PPRC1 UBE2QL1 CSRP3 CASP8AP2 CEP85 KCNQ4 SLC6A1 HSPA1L BCL7A SLC31A2 WIPF3 CDKN1A TSC1 ACVR2B RUBCN GABARAPL1 SLC12A6 SIX1 GANC RCL1 GPATCH8 RARA RAB40C BLTP3B TECRL MFHAS1 RND3 EIF2AK3 GREB1 ENPP5 ZNF619 GADD45G SELENOP CSNK1A1L SLC38A4 DUSP8 ANKRD1 TNFRSF1A AMD1 SLC66A1 S100A16 SIK2 SLC22A5 TNFRSF1B HOXA11 DLG5 SLCO5A1 THOC6 UGCG NUDT4B BMAL1 PELO HSPB7 SLC16A10 NOB1 ATP1B3 NRAP ITIH4 FBXO46 LRRC8B PPP1R27 PER3 DYRK1A H6PD RGPD6 ARMCX1 DNAJA1 ZNF385B LBX1 NR4A1 FUBP1 PLCL2 ZBTB49 STRN ACSL3 RNF115 HEY1 NPC1 COLEC12 RASSF5 CD44 ABLIM1 ID1 PNPLA8 SOAT1 LRFN4 OSMR SERTAD1 UBALD2 HHATL BYSL CYRIA CHST15 NOP16 CERS6 SOX4 TNFRSF12A EIF4G2 MAST4 USP2 ARK2N FRMD6 CTSC CSNK1A1 SH2B3 TAB1 SELENOI RICTOR C2orf69 MFSD12 SEC61A1 VSIG10 TUBA1B XIRP1 NUDT4 RGS9BP ETS2 ANXA2 DOT1L MAPKAPK3 MARS2 ENAH LOXL2 TRAFD1 ZNF207 NFKBIA GFOD2 MAP3K8 NCAM1 SMC5 ABRA DIXDC1 MYLK3 IFI44L HEYL SLC17A5 LONRF3 ANKFY1 PCGF5 ZNF555 KLF6 STX3 AP1S1 SOX13 PRDM2 GLUL SUSD6 HPS6 CENPN DIMT1 TBL2 PPFIA4 PPP2R1B STK17A ATP1B4 IFRD1 ELL2 TUBA4A KBTBD8 SLC38A3 NDRG3 PMP22 LRRC14B SGPL1 GPX3 HDAC9 PEG10 CSRNP1 RELT EEA1 SGK1 RRAS2 NR3C2 ODC1 DDIT4 RAB15 SMPDL3A PPARGC1A RELL1 SOCS7 ZNF273 STK17B CEBPB DDIT3 RAB21 TRIM38 IER5 PUM3 HSPB1 RBM15 SLC25A40 BZW1 NOCT PIK3IP1 AKR1C1 GABPB1 DAPK3 PKIG ANKRD37 FYTTD1 UBE4A IL6R ADAMTS1 MXD1 C1GALT1 NAB2 MTNAP1 NNMT PLEKHA4 LGALSL RNF144B GATA2 ALPK3 MAP3K7CL PHF3 UGDH PLXNA2 PTPN14 MACO1 VGLL2 NT5DC3 ZC3H12A TMEM43 IDI1 PI4KB GDNF PDE4D RBM43 GPSM2 DTX4 TRIM55 LNPEP ETV5 FRMD3 NUP210 MUSTN1 DIAPH1 UCK2 RCC2 OSBPL8 ZNF529 CAST MRAS ITGAV SAT1 KBTBD2 NABP1 VEZF1 N4BP2L1 DYNLT1 SHB ZBTB21 NKX3-1 ZBTB10 NOP58 ABCA1 SCN2B NEDD4 CA4 PER1 MASP1 RCAN1 CCDC136 FADD CNST KCNC4 PLK2 SLC35E2B RGPD1 POLH RBM20 GNA13 USP12 DNAJB4 C11orf96 MAFF ENDOD1 KBTBD13 ABI1 AAGAB RETREG1 P4HA1 LMCD1 ANGPT2 TOB2 ARPP19 CLIP1 PPP2R5A RUSC2 SLC43A1 RAB2B CD63 DUSP14 SLC7A8 GLRB TEF JMJD1C MAP3K14 ABCC5 ATP13A3 CYLD AMER1 ITGA5 ZNF549 KIAA1671 DDX21 ACOT9 IL12RB2 RGS3 COL1A1 SCX TLE4 XIRP2 SESN3 HES1 AAK1 ALDH1A3 FNIP2 TUBB4B TMEM38B RRP12 RGPD4 EDARADD PPM1K PPARD KLF5 AKIRIN2 CTTN CRY1 FAM217B EHMT2 CHST2 MYH9 P2RY1 SETD1B SESN1 PFKFB3 CEP192 SMURF1 ATOSA NEDD9 ATP2B1 B3GNT5 HIF1A IL1R1 PBDC1 MSN KIF21A SLC27A1 GNL3 TFPI ZNF174 LYSET SDCBP FAM20B SLC19A2 NFKB2 E2F3 KLHL34 SYNE1 GLRX2 CPEB3 UBA2 TNFAIP3 CITED2 KATNA1 CBFB MAFA C14orf132 MAFK PPTC7 PLVAP CORO1C ZNF148 HLF GLIS2 WDFY1 COLQ CLCN5 RTL6 UBR7 ZNF554 GADD45A TTLL7 TSC22D3 CPEB4 SCN3B SLC36A1 XPR1 LIMS3 LRRC8D TP53BP2 SOCS6 JAK2 CCSER2 SNN FSTL3 CEP170B NMRK2 KIAA0930 LZTS2 AVIL AQP4 FNIP1 HSPA5 FNDC3B VPS37A SPEN DOK7 ATF1 ADIPOR2 ADM PNO1 JUND IER3 KPNA1 GAB1 KCNB1 HECTD2 ANKRD28 UPP1 MAMSTR FGD4 AZIN1 PVR HOMER2 ARRDC2 TP53INP2 ATG14 CEMIP2 TRIM32 BCAR1 STARD8 LATS2 TP53 RFX7 TPM4 WEE1 SGMS2 MAST2 DGKD ANGPT1 NEXN ZCCHC2 BAG4 VCL PPP1R15A RANBP2 TENT5C CHRNA10 ZNF774 TBX3 MYO5A ACTN1 SYNPO2 PLEKHH3 SH3BP5 PLEKHO1 SLC3A2 LGR5 LDB1 SPOCK1 DUSP10

Column: aging-11-101904-s002.xlsx-BL_Y_vs_ECC_Y-Up-regulated_genes
Caption: baseline to post-exercise, and for the overlap between contraction types can be found in **Table S1**
Genes (567): TLE4 HECTD2 C2orf69 NCAM1 RAPH1 PKIG UGCG ATP1B3 PYCR1 ZBTB21 SAT1 SEMA3C MYOG KCNB1 DHX33 RNF149 NAA15 GABPB1 HSPA5 PRKG1 SLC17A5 GNA13 DNAJA1 RGPD4 ACOT9 CERS6 DOK7 CRYAB MYO5A UPP1 BCL9 CRIM1 MAP2K1 MAP2K3 CLIP1 WDFY1 RETREG1 FRMD3 ZNF462 BAG3 SLC3A2 WIPF3 FBXO34 RBM15 SDC4 SLC38A1 ASB5 COA7 KPNA1 COQ10B TRIM55 CYRIA HSPA1B RCC2 DDIT3 TNFRSF1B TTLL7 LAMC1 GANC MCF2L2 ANKRD1 NOB1 RRP12 AKIRIN2 CCDC136 STRIP2 DGKD THOC6 CDKN1A YWHAQ APLN PLEKHO1 CALU MXD1 NUDT4B AKR1C1 SMURF1 MYC IGFN1 LRFN4 PPTC7 LIMS3 HSPH1 ARRDC4 SLCO5A1 ARVCF PCGF5 SPEN RTL6 CCSER2 KLHL29 RASSF8 HHATL RNF144B SLC22A5 RNF115 NOP2 RALGAPA1 ENDOD1 MSN EIF2AK3 CITED2 ATP2B1 PPRC1 NIBAN1 SHB LOXL2 MAST2 GNL3 NABP1 BCAR1 ZCCHC2 PPARGC1A UGDH B3GNT5 HSP90AA1 PKNOX1 EEIG1 CTNNAL1 PEG10 NOP58 ETS2 SPTSSA USP28 ARHGAP17 DUSP14 LRRC59 SYNPO2 SRPK2 DNAJB1 SRXN1 RELT RARA CDC37L1 FOS GATAD2A METRNL FSTL3 FAM110B KBTBD8 UCK2 MAP1A THBD DUSP8 HDAC9 VCL LPGAT1 RASSF5 PANX1 RELL1 TULP4 VEGFA SPAG9 ATP1A1 NAB2 FYTTD1 OSBPL9 DNAJB5 FAM20B MAP3K7CL GFOD2 PUM3 CLCN5 RUBCN MIDN MAPRE1 RAPGEF2 ALDH1A3 CEP170B NKX3-1 ZC3H12A TSPAN5 RGPD2 JMJD1C BACH2 PLPP1 SERTAD1 DUSP16 LIMS1 ZNF385B SIK1 ALPK3 DNAJB4 VLDLR MARS2 ARPP19 FNDC3B SYNJ2 LZTS1 IFRD1 TUBB6 SH3GL1 ATOSB SLC20A1 BYSL KLHL40 AUTS2 CHST2 CHST3 BMAL1 CBFB ACTN1 TFPI SEC61A1 STARD8 IL1R1 PELO WEE1 AAGAB SAMD4A ZNF507 IL12RB2 SMC5 SMPDL3A TPM4 KLF5 RNF34 EIF4E UBA2 KATNA1 HNRNPAB TIMP1 DNMBP TP53INP2 ABRA SOCS6 NRAP MRAS SMG1 CSPG4 UBQLN1 SYNE1 PLVAP ABCE1 PRNP NR4A1 NOP16 ODC1 ATF3 FRMD6 METTL1 CYLD EGR1 RGPD6 WDR1 RGPD5 MIEF2 SH3BP5 AZIN1 ITGA5 CNOT12 NOCT C11orf96 ZBED5 XIRP1 EDARADD CDC42EP3 SNN CTSB LMOD2 ATG14 ABLIM1 KIF21A EEA1 ETF1 OSBPL8 PLEKHM1 ANGPTL2 RASGEF1B CBLB SOX9 NFKB2 SIRT1 SCN3B CD68 GDNF RBM12 BACH1 USP54 P4HA1 PCNT SGK1 TP53 AMPD3 SESN3 KPNA2 ERO1A STK17B MYH9 TNFAIP3 SORT1 WDR3 HBEGF RGPD8 ANKRD37 BLTP3B SLC66A1 ARMCX1 KLHL34 ATP11B ITIH4 CD44 RND3 RCAN1 FBXW7 S100A6 PTPN14 PMP22 PPP2CB GAREM1 HSPA1A PDE4D SRPRB AEN PRDM2 AGO2 KIAA0930 TUBA4A SRSF3 RGPD1 TUBB4B MAP3K14 PPP2R1B NT5DC3 SMAD3 DLG5 WDR43 RICTOR PSMD12 FABP3 MAFA MAPK6 SELENOI SCX XPR1 BMPR1A HNRNPU UBC TMEM233 UBE2QL1 NNMT CPEB4 MAT2A RCL1 HEYL EIF5 SRSF8 SGMS2 SIK3 GLIS2 BOK PI4KB ZNF529 EGLN3 GADD45A MAFF UTP15 DYNLT3 GLUL FAM13B GSDME NR4A3 NEDD4 CHRND SLC31A2 USP2 LMCD1 ELL2 PNPLA8 LATS2 TRIM63 JUND ANXA2 RRAD MUSTN1 MAFK GADD45B SLC16A10 CSRNP1 ANGPT2 DIAPH1 PPP1R15A LYSET PPM1D ATF1 CEMIP2 CTTN PLA2G15 RANBP2 ANKRD2 PPP2CA CSGALNACT2 IPMK CORO1C VGLL2 UBR7 COLQ DUSP10 SIK2 MFHAS1 IDI1 STRN RRAS2 USP12 PTPN1 ENO1 ZBTB43 CLDN12 ITGAV COL1A1 PLAU DAPK3 NMRK2 GPSM2 KIAA0513 ARID5B PIM1 TSC22D2 TMEM38B ADM PPP2R5A RBM20 PLXNA2 ZNF774 PPFIA4 AMD1 TNFRSF1A PPP1R27 RAB21 CAST RGPD3 TP53BP2 TRAFD1 SRSF10 OSGEP LNPEP RYBP CHST1 ATP13A3 MAPKAPK3 PBDC1 TUBA1B SLC19A2 DOT1L BLOC1S6 CHD2 LRRC8B ETV5 FAM131A SERPINH1 SFMBT1 POLR1C ZBTB49 SOCS7 SH2B3 C14orf132 ERRFI1 MFSD12 KCNC4 PNO1 STX3 DYRK1A SOAT1 SLC15A4 CRY1 CSRP3 ABHD2 EIF4G2 CCN1 HOMER1 CDK4 TXNDC11 SOX4 RAB15 PLK2 MAP3K8 NANP GABARAPL1 IER5 BMP2K OTUD1 CHST15 HIF1A TEP1 TGFB2 XIRP2 RUSC2 SLC36A1 IRS2 PVR SLMAP ARID5A VPS37A TBX3 KCNQ4 MAST4 CYSTM1 HSPB8 EAF1 NUDT4 FUBP1 NPC1 DYNLT1 CD276 HSPB7 SPOCK1 ACTC1 CSNK1A1 IER3 SLC7A1 S100A16 IL6R TMEM43 ANKRD28 PPARD TRIM54 CENPN SLC25A5 ADAM17 JUNB HOMER2 ADAMTS1 DTX4 JAK2 PLEKHA4 KIAA1671 SDCBP TRIM38 ZBTB10 WNT9A URB1 DNAJA4 TUBA1C ACSL3 E2F3 OSMR DIMT1 FNIP2 SUSD6 PRKAG2 DDX21 FNIP1 GPX3 ORAI2 KLF6 NEXN HSPB1 ZNF207 LONRF3 TNFRSF12A ENAH TBL2 ABI1 FLNC BZW1 FGFR1 SSH1 ARK2N STK17A NFIL3 GLRX2 HEY1 CD63 AAK1 CSNK1A1L HSPA1L RIMKLB
